Paper: PMC3189880
Source: Rummagene, which extracts columns of genes from supplementary tables. Genes are given as human symbols even where the study used another organism, and not in the table's order.

Column: 1471-2121-12-39.nxml--Unnamed_0
Caption: similarity between cell types and is often used to isolate ASCs. A total of **1**  Cell surface antigen profiles of ASCs derived from monkey, chimpanzee and humanCD14*CD18CD24CD29CD34*CD44CD45*CD59CD73*CD90*CD105*CD150CD166
Genes (7): ALCAM, CD44, CD24, ITGB2, SLAMF1, ITGB1, CD59
